Source: Rummagene, which extracts columns of genes from supplementary tables. Genes are given as human symbols even where the study used another organism, and not in the table's order.

Genes (16): CBX1 CD34 CDC25C GABPA GPR35 HSF1 NFKB1 NFKB2 PKN3 POLB RACGAP1 RELA TNFRSF10B TOP1 TOP2A TYR
Column: ijms-24-09332.nxml--Drug
Caption: score of 0.39. Flavopiridol was also discovered to target ES by interacting AR gene (**Table 3**)  The predicted pharmacogenomics resultsLuteolinTNFRSF10BTYRGPR35NFKB2RELAQuercetinGABPAHSF1CD34PKN3CDC25CKaempferolNFKB1RACGAP1FlavopiridolEpigallocatechinTaxifolinPOLBCBX1DiosmetinFisetinTOP2ATOP1

Genes (14): CD34 CDC25C CTDSP1 CYBB GABPA GPR35 HSF1 NFKB1 NFKB2 PKN1 PKN3 RELA TNFRSF10B TYR
Column: ijms-24-09332.pdf-2-Gene

Genes (11): ALB ALOX12 AR CBX1 NFKB2 POLB POLH RACGAP1 RELA TOP1 TOP2A
Column: ijms-24-09332.pdf-3-Gene

Paper: PMC10253386
